Gene lists read by software from the paper's tables and supplementary files (Rummagene). Names were converted to human gene symbols, whatever the organism studied; row order is not kept.

Genes (10): PRKCA, SYK, TAF1, PTEN, SH3GL1, DNAJC10, POLR2E, CDK4, MAPK1, CDKN1A
Column: 12967_2022_Article_3394.nxml--Up-regulated_miRNAs
Caption: genes. The top 10 hub genes were screened out according to node degrees (Table **3**)  Identification of hub genes by PPI networkGeneAKT1VEGFAMAPK1EGFRMYCIL6BCL2ACTBSMAD4ESR1

Genes (10): IL6, BCL2, EGFR, VEGFA, ACTB, ESR1, AKT1, MAPK1, MYC, SMAD4
Column: 12967_2022_Article_3394.nxml--Unnamed_2
Caption: genes. The top 10 hub genes were screened out according to node degrees (Table **3**)  Identification of hub genes by PPI networkGeneAKT1VEGFAMAPK1EGFRMYCIL6BCL2ACTBSMAD4ESR1

Paper: PMC9052523
